Paper: PMC4358723
Source: Rummagene, which extracts columns of genes from supplementary tables. Genes are given as human symbols even where the study used another organism, and not in the table's order.

Column: 13059_2015_607_MOESM3_ESM.xls-H_sapiens-gene_ID
Genes (131): RIPK2 NLRP5 GIMAP6 HEPHL1 RIMKLA GBGT1 IL4I1 ACY3 AHNAK RARS2 CEMIP SCIN ABCG5 PADI3 PLAU GOLGB1 CALCB FTO HFM1 ZNF469 ACSM2A HAS2 MYO10 NQO1 NT5C CDKL5 ACSM6 AHNAK2 PRAMEF6 HLTF MUC17 COMMD3 AP4E1 PRAMEF8 PRAMEF1 RIMKLB MROH1 KY DNTTIP2 BKGD PADI2 ACSM3 CYP26A1 UQCRFS1 RTL1 ZGRF1 PRAM1 GIMAP1 CYP26C1 AZIN2 PRAMEF7 NQO2 LMO7 ZRANB3 B4GALNT4 AZIN1 ARSG ABCG8 SERPINB2 CCDC7 PADI1 NUMA1 ACSM1 DAZ2 SRR L1TD1 EHHADH ACSM5 ADPRM PRAMEF25 INO80C ADK CLN5 ACOD1 RBP3 MAP6 PRAMEF15 EPPIN ASTN2 ACOXL PRAMEF20 PLAT MUC16 ARSK HEMK2 PRAMEF12 NIBAN2 TMEM260 GIMAP8 DDX60 C11orf68 CHFR HAS1 ACSM2B CARNS1 NT5M PRX HEPH GIMAP4 CP VILL C4orf36 CBR4 PARP15 GIMAP5 RTL9 PRAMEF4 PEG10 ACSM4 HAS3 MFHAS1 TXNDC2 MSRA GIMAP7 ACSBG2 TGOLN2 SHISA9 WDPCP PADI4 CFL1 ANKH ODC1 GSN SMPDL3A CEMIP2 PRR36 CENPF PIK3CG CTSH FAM186A CFTR

Column: 13059_2015_607_MOESM3_ESM.xls-H_sapiens_viral_origin-gene_ID
Genes (50): YES1 CD200 CX3CR1 XCR1 CLEC2D CCR2 CCRL2 ERVW-1 ACKR4 CCR9 IL1RN CXCR3 CXCR4 IL17F IL17A CCR5 CCR7 GPX2 CXCR6 ACKR2 CCR6 EBLN2 ST3GAL4 NCR3LG1 SRC CD59 HSD3B7 TANGO2 IL1R2 FYN CD69 CCR4 IL10 BEND3 NGF CMKLR2 ERVFRD-1 DHFR2 GPX1 CCR3 GPR183 CXCR2 FGR CCR1 ELOVL4 CXCR1 DHFR CLEC2A SERPINE1 CCR8

Column: 13059_2015_607_MOESM4_ESM.xls-Table_S3-Unnamed_0
Genes (217): ACSM2A ADK ACSM6 ACSM3 MROH1 DSE CDKL5 PARP15 MCL1 ARSG PRAMEF6 HEPHL1 GIMAP5 CFTR LARS2 CYP26A1 THNSL2 PADI2 PRSS23 NLRP5 CHFR GH2 HAS1 CLN5 FYB1 PLAU AHNAK2 GIMAP7 PRAMEF25 AS3MT EHHADH ACSM2B ACOXL PRAMEF7 PECR HAS3 SIRT5 MAP6 ADCY10 MAOA ABHD10 BCL2 TYRP1 AMZ1 RBP3 HAS2 ODC1 AHNAK ABCG8 PADI3 CFL1 PRAM1 CTSH TRMT61B SCRN1 HLTF ZGRF1 PRAMEF4 YDJC GIMAP1 ARSK RIMKLB CALCB ACSM4 MGST2 ACADL LACC1 IL4I1 C4orf36 RTL1 ZNF469 SERPINB2 BDH2 CP BHMT2 ASPA URAD FTCD GIMAP8 COMMD3 AP4E1 CYP26C1 SLC5A3 CCDC7 MAT2B CENPF HFM1 INO80C GIMAP4 BKGD NQO2 PARP14 NAT2 ASMT FTO FAM186A ACY3 PEG10 ACAT2 GATD3 GNMT NT5C1B NUMA1 BCL2A1 EPPIN TXNDC2 SMPDL3A RNLS ASTN2 MUC17 NQO1 EPHX2 AZIN1 RTL9 ADPRS NT5M CEMIP2 GIMAP6 ACOT7 PIK3CG CYP26B1 PADI1 ACSM5 DNTTIP2 MPG NAT1 ABCG5 RARS2 TMEM260 CBR4 PRR36 NMRAL1 NEU3 NUDT1 ELAC1 VAT1L GATM SLC5A1 WRN GOLGB1 DDX60 IARS2 HEMK2 SIAE ANKH SCIN FANCM MFHAS1 PRAMEF15 PRX PLAT PRAMEF12 SDR42E1 PADI4 C11orf68 TYMP L1TD1 ACOD1 LTC4S SLC5A4 RIMKLA FUOM NT5C1A OLAH SHISA9 B4GALNT4 RIPK2 ACSBG2 DCT ADPRM VILL GNE PRAMEF20 NT5C LGSN TPMT GCKR DAZ2 NAT8 ACAD8 ACSM1 ENOSF1 PRAMEF8 ASS1 PRAMEF1 CARNS1 STEAP3 HEPH TGOLN2 MSRA MGMT G6PC1 SRR NEU2 MRPL33 GALK1 MAOB MUC16 CEMIP GBGT1 TACO1 RSAD1 DTD2 UQCRFS1 KY MYO10 NIBAN2 SLC5A2 AZIN2 TCAF1 CMAS GSN NEIL3 GH1 WDPCP ZRANB3 LMO7
